Source: Rummagene, which extracts columns of genes from supplementary tables. Genes are given as human symbols even where the study used another organism, and not in the table's order.

Genes (11): PRKACA PRDM1 CXCL8 IFI27 TRAF6 SEZ6L2 CASP6 PYCARD GJA1 GSDMC H2BC8
Column: 41420_2025_Article_2741.nxml-Table_2-Ferroptosis_related_genes

Paper: PMC12501357
